Paper: PMC12092801 (part 1 of 2)
Gene lists read by software from the paper's tables and supplementary files (Rummagene). Names were converted to human gene symbols, whatever the organism studied; row order is not kept.

Column: 41525_2025_Article_495.nxml-Table_2-Gene
Genes (12): BPIFB6, CPA6, GABRA4, HNF1A, KBTBD13, LAMA5, LRP8, OPRM1, OR51S1, PATJ, TLR3, USP31

Column: 41525_2025_Article_495.nxml-Table_3-Gene
Genes (11): BST1, CX3CR1, DLG1, FRAS1, LRP8, OPRM1, OR51S1, SCML4, SPATA16, SPTBN5, USP31

Column: 41525_2025_495_MOESM2_ESM.xlsx-Supplemental_Data_3a-Unnamed_2
Genes (294): ABCC1, ABCC2, ACKR1, ACP5, ADA, ADCY7, ADCY8, ADCYAP1, ADGRE2, ADIPOQ, ADORA1, ADORA3, AFAP1L2, AGER, AGT, AGTR1, AIF1, AIMP1, AKNA, AKT1, ALOX15, ANGPT2, ANO6, AOAH, APOA1, APOE, APOL2, APOL3, AREL1, ARG2, ATRN, B4GALT1, BDKRB2, BMP2, BMP6, BRD4, BRD7, BST1, C1QTNF12, C3, C3AR1, C5, CAMK1D, CAMK4, CARD8, CARD9, CASP1, CCL2, CCL25, CCL26, CCN4, CCR2, CCR4, CCR5, CCR6, CCRL2, CD14, CD200, CD36, CD44, CD6, CD96, CDH5, CELA1, CHIA, CHST2, CIITA, CLOCK, CMKLR1, CNOT1, CNR1, CRP, CSF1R, CST7, CX3CR1, CXCL8, CYBA, CYP26B1, DAGLA, DAGLB, DNASE1, DNASE1L3, DROSHA, ECM1, EGFR, EIF2AK1, ENPP3, EPHA2, ESR1, ETS1, EXT1, EZH2, F2, FANCA, FFAR4, FOXF1, FPR1, FPR3, FYN, GGT5, GHSR, GPER1, GPR68, GPSM3, GSTP1, HDAC4, HDAC9, HFE, HGF, HIF1A, HLA-DRB1, HMGB1, HRH4, HSPG2, ICAM1, IFI16, IGF1, IL10RB, IL12B, IL16, IL17D, IL17F, IL17RA, IL17RC, IL1B, IL1R1, IL1R2, IL1RN, IL2, IL22RA2, IL23R, IL25, IL27, IL33R, IL36R, IL4R, IL5RA, IL6ST, IPCEF1, IRAK2, IRF7, IRGM, ITGA2, ITGB2, ITGB6, ITIH4, ITPKB, JMJD7-PLA2G4B, KIT, KNG1, KRT1, LACC1, LDLR, LGALS9, LIAS, LIPA, LOXL3, LPL, LRFN5, LRRK2, LTA, LY75, LY75-CD302, LYZ, MAML3, MAP2K3, MAPK14, MBL2, MCPH1, MEFV, MMP3, MMP8, MYD88, NAIP, NAPEPLD, NDST1, NFAM1, NFATC4, NFKBIA, NLRC3, NLRP1, NLRP2, NLRP3, NLRP4, NLRP7, NLRX1, NMI, NOD1, NOD2, NOS2, NOTCH1, NPPA, NR1D1, NR1H4, ODAM, OPRM1, OR51A7, OR51F1, OR51G1, OR51S1, OR52R1, OSMR, PARK7, PARP4, PBK, PBXIP1, PER1, PIK3AP1, PIK3CG, PJA2, PLA2G2A, PLA2G2D, PLA2G3, PLA2G4B, PLA2G7, PLCG1, PLK2, PPARA, PPARG, PRKCQ, PSMB4, PTGER3, PTGIR, PTGIS, PTGS1, PTPRC, PTX3, RARRES2, REL, RICTOR, RNF5, RORA, S1PR3, SBNO2, SCGB1A1, SCUBE1, SCYL3, SELE, SELP, SEMA7A, SERPINA1, SERPINE1, SERPINF1, SERPINF2, SHPK, SIGIRR, SIGLEC10, SLAMF1, SLC11A1, SMPDL3B, SPATA2, SPHK1, SPP1, SRC, STARD5, STAT3, STING1, SYK, SYNE1, TAC1, TBXA2R, TCIRG1, TGFB1, TGM2, THBS1, TICAM1, TIRAP, TLR1, TLR10, TLR2, TLR3, TLR5, TLR6, TNFAIP6, TNFRSF11A, TNFRSF1A, TNFRSF1B, TNIP2, TOLLIP, TRADD, TRPV1, TRPV4, TSLP, TSPAN2, TTBK1, UGT1A8, VCAM1, VNN1, VTI1B, WFDC1, XCL1, ZNF276, ZNF300, ZP3

Column: 41525_2025_495_MOESM2_ESM.xlsx-Supplemental_Data_3a-Unnamed_3
Genes (2069): A2M, A2ML1, AACS, AAK1, ABCA10, ABCA13, ABCA5, ABCA7, ABCB1, ABCB11, ABCC1, ABCC10, ABCC5, ABCC6, ABCC8, ABI2, ABR, ABTB3, ACAA1, ACACB, ACAN, ACBD5, ACE, ACIN1, ACLY, ACOX2, ACP2, ACP5, ACSL3, ACTR10, ACVR1B, ADA, ADAM22, ADAM28, ADAM33, ADAMTS18, ADAMTS2, ADAP1, ADCY2, ADCY3, ADCY5, ADCY6, ADCY7, ADCY8, ADCYAP1, ADD1, ADD2, ADGRA1, ADGRL2, ADGRL3, ADGRV1, ADI1, ADORA1, ADRA1A, ADRB2, AFDN, AFF3, AGAP1, AGBL4, AGL, AGPAT3, AGPAT4, AGRN, AGT, AGXT, AHSA1, AIRIM, AJAP1, AK9, AKAP1, AKAP12, AKAP13, AKAP5, AKAP6, AKAP7, AKAP9, AKIRIN2, AKT1, ALAD, ALCAM, ALDH9A1, ALK, ALPK1, ALPL, AMIGO1, AMPD1, AMPH, ANGPTL2, ANKLE2, ANKMY2, ANKRD12, ANKRD27, ANKRD35, ANKRD50, ANKRD6, ANO2, ANO3, ANTXR1, ANXA6, AP1G1, AP2B1, AP3D1, APBA1, APBB2, APEX1, APLP2, APOA4, APOE, APOLD1, AQP10, AREL1, ARFGAP2, ARFGEF3, ARG2, ARHGAP25, ARHGAP26, ARHGAP29, ARHGAP33, ARHGEF10, ARHGEF11, ARHGEF15, ARHGEF17, ARHGEF3, ARHGEF38, ARHGEF4, ARHGEF7, ARID3A, ARID4A, ARL4C, ARMC7, ARNT, ARNT2, ARPC5, ARRDC3, ASB13, ASCC1, ASCC3, ASCL1, ASIC2, ASRGL1, ASTN2, ATAT1, ATG16L1, ATG7, ATOX1, ATP10A, ATP10D, ATP2B1, ATP2B2, ATP2B4, ATP5IF1, ATP5PO, ATP6V0B, ATP6V0E2, ATP6V1B1, ATP6V1C1, ATP6V1G2, ATP8A1, ATP8B1, ATRN, ATXN1, ATXN2L, ATXN7, ATXN7L1, AXIN1, B4GALT6, BABAM1, BACH1, BACH2, BAG5, BAG6, BAIAP2, BAZ1B, BAZ2A, BCAN, BCAR1, BCAS1, BCL7A, BCR, BDNF, BEND4, BHLHE40, BICRA, BIN1, BMERB1, BMP2, BMPR1A, BMPR2, BNC2, BNIP3L, BPIFB6, BPNT2, BRCA2, BRD2, BRD7, BRD8, BRWD1, BSG, BSN, BSND, BST1, BTBD3, BTBD8, BTBD9, BTN1A1, BTN2A2, BTN3A2, C10orf105, C12orf43, C14orf119, C14orf132, C17orf107, C1QL3, C1QTNF5, C1QTNF6, C1orf21, C1orf226, C2CD3, C3, C5orf22, C6orf15, C9orf72, CA6, CAB39, CABP1, CABP7, CACNA1I, CACNB4, CADM1, CALB2, CALCOCO1, CALCR, CALD1, CAMK1D, CAMK1G, CAMK4, CAMKK2, CAMSAP1, CAMSAP2, CANX, CAPG, CAPN12, CAPN9, CAPS2, CAPZA2, CAPZB, CARD11, CARD9, CARHSP1, CASKIN2, CASP3, CASQ2, CASR, CAV1, CBLN2, CBR1, CBX2, CBX7, CCAR2, CCDC125, CCDC40, CCDC8, CCDC90B, CCDC91, CCKBR, CCM2, CCND1, CCNH, CCNT2, CCP110, CCSER1, CCT2, CCT4, CCT7, CD151, CD163L1, CD200, CD22, CD38, CD79B, CD82, CD86, CD96, CDC25B, CDC27, CDC42EP4, CDCA3, CDH13, CDH23, CDH4, CDH6, CDK1, CDK14, CDK17, CDK18, CDKN1B, CDS1, CDS2, CDYL, CECR2, CELF5, CELSR1, CELSR2, CELSR3, CENPO, CEP350, CEP68, CEP85, CEP89, CEPT1, CERK, CERS4, CES2, CFAP44, CFH, CFLAR, CGNL1, CGREF1, CHD9, CHGB, CHIA, CHL1, CHN2, CHRM3, CHRM4, CHRNA2, CHRNA3, CHRNA5, CHRNA9, CHRNB1, CHRNB3, CHRNE, CHRNG, CHST13, CHST15, CHST2, CHST3, CHST5, CHST8, CHSY1, CIAPIN1, CIB2, CIP2A, CLASP2, CLCN1, CLCN6, CLDN10, CLDN19, CLEC16A, CLEC3A, CLHC1, CLINT1, CLIP1, CLMN, CLMP, CLOCK, CLSTN1, CLSTN2, CLU, CLUH, CMPK1, CNDP2, CNIH2, CNN2, CNN3, CNNM1, CNOT4, CNOT7, CNP, CNR1, CNTN2, CNTN3, CNTN4, CNTN5, CNTNAP4, CNTNAP5, COA7, COL11A1, COL11A2, COL12A1, COL25A1, COL2A1, COL4A3, COL4A4, COL5A2, COL6A1, COL6A2, COL6A3, COL6A5, COL7A1, COL9A1, COL9A3, COLEC10, COLEC12, COMT, COQ6, COTL1, COX4I1, CPA6, CPAMD8, CPEB1, CPLX2, CPNE6, CPSF2, CPT1A, CPZ, CR2, CREB1, CREB3L1, CRIM1, CRTAC1, CRTC1, CRX, CRYBG3, CRYL1, CSAD, CSMD1, CSMD2, CSMD3, CSNK2A2, CSNK2A3, CST3, CSTF1, CSTF3, CTBP2, CTLA4, CTNNA3, CTSB, CTSH, CUBN, CUL1, CUL5, CX3CR1, CXADR, CXCL14, CYFIP1, CYP1B1, CYP24A1, CYP26B1, CYP2C9, CYP3A5, CYP4F12, DACT1, DAGLA, DAPK1, DAPP1, DAZAP2, DCDC2, DCHS2, DCP2, DCTN5, DCUN1D2, DCXR, DDAH1, DDAH2, DDI2, DDN, DDR1, DDX21, DDX39B, DDX47, DDX5, DENND10, DENND1A, DENND2B, DENND5B, DGCR8, DGKB, DGKD, DGKI, DHX16, DHX37, DHX58, DIDO1, DIP2C, DISC1, DISP3, DLC1, DLEC1, DLG1, DLG5, DLGAP1, DLGAP2, DLL3, DLX1, DLX3, DMBT1, DMP1, DMTN, DMXL1, DNAAF1, DNAAF19, DNAAF3, DNAAF4, DNAAF5, DNAH10, DNAH17, DNAH3, DNAH5, DNAH7, DNAH9, DNAJB5, DNAJC11, DNAJC13, DNAL4, DNHD1, DNMT1, DOCK1, DOCK10, DOCK2, DOCK4, DOCK9, DPP3, DPP4, DPP7, DPP8, DPP9, DPYSL5, DRC1, DRC2, DRC4, DRD1, DROSHA, DSCAML1, DSE, DSG1, DSG2, DSP, DST, DSTYK, DTNA, DUOX1, DUSP14, DUSP15, DUSP6, DYNC1LI1, DYNC2H1, DYNLL1, DYRK4, DZIP1, EBF2, ECE1, EDN1, EDNRA, EEA1, EFCAB10, EFHC1, EFHD1, EFNA3, EFNB2, EGF, EGFR, EHD3, EHMT2, EID1, EIF2AK1, EIF2B1, EIF3L, EIF4E, EIF4ENIF1, EIF4G1, EIF6, ELAVL1, ELFN2, ELL2, ELMO1, ELN, ELOA2, ELOVL2, EMID1, EML2, EML3, ENDOD1, ENG, ENPP1, ENPP2, ENSA, ENTPD6, ENY2, EOGT, EP400, EPAS1, EPB41L1, EPB41L3, EPB41L4B, EPHA3, EPHA5, EPHX1, EPPK1, EPS15, ERBB3, ERBB4, ERBIN, ERC1, ERLIN1, ESR1, ESR2, ETS2, ETV1, ETV6, EVC, EVC2, EXOC1, EXOC4, EXOC6B, EXOC7, EXPH5, EXT1, EYA3, EYS, F2, FA2H, FADS2, FAIM2, FAM107A, FAM110B, FAM120AOS, FAM131B, FAM135B, FAM184A, FAM187A, FAM20A, FAM227A, FAM53C, FAN1, FANCA, FANCM, FARP1, FARP2, FARSB, FAT3, FAXC, FBLN1, FBXL18, FBXL2, FBXO22, FBXO25, FBXO3, FBXO34, FBXO38, FBXO42, FBXO45, FBXO5, FBXW7, FCHO2, FCRL6, FETUB, FEZ1, FEZ2, FGA, FGB, FHIP1B, FHIP2A, FHIT, FHOD3, FIGN, FKBP8, FLG, FLNB, FLNC, FLRT1, FLRT2, FLT1, FLT3, FLT3LG, FMNL2, FN3KRP, FNBP1, FNBP1L, FNIP2, FOCAD, FOSB, FOSL2, FOXC1, FOXE1, FOXF1, FOXN1, FOXN3, FREM2, FREM3, FRK, FUT9, FXN, FXYD6, FYCO1, FYN, FZD4, FZD6, FZR1, GABBR1, GABRA4, GABRA6, GABRB1, GABRR2, GAD2, GAK, GALNT10, GALNT14, GALNT4, GAP43, GAPVD1, GAS2L2, GATA2, GCM1, GDF3, GDF5, GDI2, GEMIN7, GFOD1, GFPT2, GFRA2, GGCT, GGNBP2, GGT7, GHR, GHSR, GIT2, GJA3, GLDN, GLE1, GLIS2, GLO1, GLRB, GLRX5, GLS2, GNAI3, GNAL, GNB3, GNG4, GNL1, GNL3, GOLGA3, GOLGA7, GOLIM4, GOSR2, GPATCH2L, GPATCH8, GPC1, GPC6, GPER1, GPM6A, GPR137B, GPR37L1, GPR85, GPX3, GRAMD1B, GRIK1, GRIK4, GRIN3A, GRIP1, GRM6, GSDMC, GSE1, GSG1L, GSPT1, GSTA4, GSTM3, GSTO1, GSTP1, GSTT2, GTF2H1, GTF2IRD1, GTF3C2, GTPBP4, GUCY1A1, GUCY1A2, GZF1, H2AZ2, HABP4, HACL1, HAP1, HAPLN1, HAPSTR1, HBS1L, HCN2, HDAC7, HDAC9, HECTD1, HECW1, HEG1, HELZ, HERPUD1, HEXIM1, HFE, HGF, HHAT, HHIP, HID1, HIF1A, HIP1, HIVEP1, HLA-A, HLA-C, HLA-DPB1, HLA-DRB1, HLA-G, HMBOX1, HMBS, HMCN2, HMGB1, HMGCR, HMGN1, HNF1A, HNF4A, HNRNPAB, HNRNPLL, HNRNPUL1, HOXA4, HPCAL4, HPGD, HPS1, HR, HRG, HROB, HS3ST1, HS3ST2, HS3ST5, HS6ST1, HSD17B12, HSPA4, HSPG2, HSPH1, HTR1B, HTR2A, HTR3A, HYDIN, HYOU1, IAPP, ICAM1, IDH3A, IDI2, IER5, IFIT5, IFITM2, IFNAR2, IFT46, IFT57, IFT74, IGF2, IGF2R, IGFBP5, IGFBP7, IGSF3, IGSF9B, IKZF1, IKZF3, IL11, IL1B, IL1R2, IL25, IL6ST, IMMP2L, INCENP, INIP, INPP1, INPP5A, INPP5D, INPP5F, INPPL1, INS-IGF2, INSR, INSYN2A, IP6K2, IPCEF1, IPO9, IQCE, IQGAP1, IQGAP2, IQGAP3, IQSEC3, IREB2, IRF2BP1, IRF6, IRF8, IRGQ, IST1, ITGA10, ITGA2, ITGA6, ITGA8, ITGAE, ITGB1BP1, ITGB3, ITGB5, ITGB8, ITPK1, ITPKB, ITPR3, IYD, JAG1, JMJD4, JMJD6, JMJD7-PLA2G4B, KALRN, KANK1, KATNAL1, KAZN, KBTBD13, KCNAB1, KCNC3, KCNC4, KCNE1, KCNH2, KCNH5, KCNJ2, KCNJ3, KCNJ5, KCNK1, KCNK3, KCNK6, KCNMB4, KCNQ1, KCTD13, KCTD16, KDM4C, KDM7A, KDR, KHK, KIAA0319, KIAA0513, KIAA0930, KIAA1549, KIAA1549L, KIAA1586, KIF13A, KIF13B, KIF15, KIF17, KIF18A, KIF23, KIF26B, KIF3A, KIF3B, KIFAP3, KIRREL1, KIRREL3, KIT, KLC1, KLC2, KLF6, KLHDC10, KLHDC8A, KLHL23, KLHL24, KLHL26, KLHL3, KLHL33, KNG1, KPNA1, KRI1, KRT10, KRT26, KRT74, KSR2, KY, L3MBTL1, LAMA5, LAMB2, LAMC1, LAMP5, LANCL1, LAPTM5, LARP4B, LASP1, LCA5L, LCMT1, LCP2, LDLR, LDLRAD4, LEPR, LEPROT, LGALS3, LGALS8, LGI4, LHX9, LILRA4, LIMCH1, LINGO4, LIPA, LMNA, LMO2, LMO4, LMX1A, LMX1B, LNPEP, LOX, LPAR1, LPIN3, LPL, LPP, LRAT, LRCH1, LRFN5, LRIG1, LRIG2, LRP1, LRP1B, LRP5, LRP6, LRP8, LRRC18, LRRC40, LRRK2, LRRN1, LRRTM1, LRRTM2, LRTM2, LSAMP, LSM3, LTBP2, LTBP4, LTBR, LTN1, LY6H, LYPLA2, LYRM4, LZTS3, MACO1, MACROD2, MALT1, MAML1, MAML3, MAN1A2, MAN2A2, MAN2B2, MAP3K20, MAP3K9, MAP4, MAP4K3, MAP4K4, MAP4K5, MAPK14, MAPKBP1, MAPRE2, MAPT, MASTL, MAT2B, MATCAP2, MATK, MATN4, MAX, MBD4, MBOAT2, MBP, MC1R, MCEE, MCF2L, MCFD2, MCL1, MCM8, MCM9, MCTP2, MDGA1, MDGA2, MDM4, MDN1, ME3, MECOM, MEF2A, MEGF10, MEGF11, MEIS1, METRN, MEX3A, MFAP3, MFRP, MGA, MGAT1, MGAT3, MIA3, MICAL1, MICAL3, MINK1, MIOX, MKI67, MLEC, MLLT3, MLXIP, MMP13, MMP14, MMP27, MMRN2, MNT, MOB4, MOG, MON2, MPC1, MPHOSPH8, MPPE1, MPRIP, MRC2, MRPL34, MRPL40, MRPL9, MRTO4, MSANTD1, MSR1, MSRA, MSRB2, MTF1, MTHFS, MTMR10, MTMR11, MTMR3, MTMR4, MTREX, MTSS1, MTSS2, MUC4, MUC5B, MUC6, MUL1, MXRA7, MYH11, MYH13, MYH3, MYH6, MYH8, MYH9, MYL12A, MYLK, MYO15A, MYO16, MYO18A, MYO1C, MYO3A, MYO5B, MYO5C, MYO7A, MYO7B, MYO9A, MYO9B, MYOCD, MYOM3, MYPN, MYRF, MYRIP, MYT1, NAA50, NAALADL2, NACAD, NACC2, NAF1, NAGK, NAGPA, NALF1, NAPG, NASP, NAV2, NBEAL1, NCALD, NCAN, NCAPD2, NCAPH, NCAPH2, NCBP2, NCKAP5, NCOA3, NCOA4, NCOR2, NDEL1, NDUFA10, NDUFAF1, NDUFB9, NEB, NECAB2, NECAB3, NECTIN2, NEDD9, NEK1, NEMP1, NEUROD6, NF2, NFAT5, NFATC2, NFKBIA, NGEF, NHLRC2, NID1, NIPA2, NIPSNAP1, NKX2-5, NLGN1, NLRP4, NLRP5, NLRP8, NMT1, NNT, NOD2, NOLC1, NOS1, NOTCH1, NOTCH4, NPAS2, NPAS3, NPC1L1, NPDC1, NPHP3, NPHS1, NPLOC4, NPR3, NPTXR, NPY1R, NQO2, NR1D1, NR1I3, NRCAM, NRG1, NRP1, NSA2, NSD3, NSF, NSFL1C, NT5DC3, NTAQ1, NTN1, NTN4, NTNG1, NUAK1, NUCB1, NUCKS1, NUCLEOLIN, NUDT3, NUP133, NUP153, NUP205, NUP58, NUP93, NWD2, OAZ3, OBSCN, OGA, OLA1, OLFM1, OLIG2, ONECUT2, OPA1, OPCML, OPLAH, OPRK1, OPRM1, OR10S1, OSBPL1A, OSBPL5, OTOGL, OXTR, P2RX3, P2RX6, P2RX7, P2RY1, P4HA3, PACSIN1, PALB2, PALLD, PAM, PANK4, PAPSS1, PAQR8, PARD3, PARD3B, PARD6B, PARK7, PASK, PATJ, PAX2, PAX6, PAX7, PAXIP1, PBRM1, PCARE, PCBP1, PCDH15, PCDH7, PCDH8, PCDH9, PCDHA3, PCDHAC2, PCDHB4, PCDHGA3, PCDHGA4, PCDHGA5, PCDHGA6, PCDHGA7, PCDHGA8, PCDHGB4, PCDHGB7, PCDHGC5, PCSK1, PCSK2, PCSK7, PDCD10, PDCD6IP, PDE11A, PDE4B, PDE4DIP, PDGFRA, PDIK1L, PDS5B, PDXK, PDZD2, PDZK1, PELI1, PER1, PER3, PFKM, PFKP, PGM1, PHACTR1, PHC3, PHF20L1, PI4K2A, PI4KA, PIAS2, PIEZO1, PIK3AP1, PIK3C2B, PIK3CG, PIP4K2A, PIP4K2B, PITPNA, PITPNM3, PITRM1, PIWIL1, PJA2, PKD1L1, PKNOX1, PKNOX2, PLA1A, PLA2G3, PLA2G4B, PLAG1, PLAGL1, PLAUR, PLCB3, PLCB4, PLCD1, PLCE1, PLCG1, PLCL2, PLD1, PLD2, PLEC, PLEKHG7, PLEKHM2, PLK2, PLXNA2, PLXNA4, PLXNB2, PLXNC1, PLXND1, PMP2, PMS2, PNKD, PNMA2, PNMA8A, PNN, PNPLA1, PNPLA7, POC1B-GALNT4, POLA2, POLG2, POLR1B, PON1, PON2, POP1, POT1, POU3F2, POU5F1, PPARGC1A, PPFIA1, PPFIA4, PPFIBP1, PPFIBP2, PPIG, PPIP5K2, PPM1A, PPP1R11, PPP1R3B, PPP1R9A, PPP2R1B, PPP2R2A, PPP2R2D, PPP2R5A, PPP2R5C, PPP2R5E, PPP4R1, PPP4R3A, PPP6R3, PRDM10, PRDM12, PRDM16, PRDX6, PRICKLE2, PRKCA, PRKCB, PRKCI, PRKCSH, PRKD2, PRKG1, PRLR, PRNP, PROM1, PROP1, PROX1, PRPF19, PRPF8, PRPSAP1, PRRC2A, PRRC2B, PRRC2C, PRUNE2, PSD3, PSEN1, PSIP1, PSMB4, PSMB7, PSMB8, PSMC5, PSMD6, PSME4, PSMF1, PSMG2, PSRC1, PTBP1, PTBP2, PTCD1, PTH2R, PTK2, PTOV1, PTPN13, PTPN14, PTPRA, PTPRB, PTPRC, PTPRD, PTPRN2, PTPRZ1, PXDN, PYGL, PYGO1, QRSL1, QSER1, QTMAN, R3HDM1, RAB11FIP4, RAB13, RAB15, RAB17, RAB21, RAB22A, RAB30, RAB35, RAB40B, RAB6B, RABEP1, RABGAP1L, RACK1, RAD21L1, RAE1, RAI14, RALGDS, RAN, RANBP6, RANGAP1, RAP1GAP, RAP1GAP2, RAPGEF1, RAPGEF5, RAPH1, RARA, RARG, RASGEF1B, RASSF8, RB1CC1, RBFOX1, RBL2, RBM20, RBM4, RBMS3, RC3H2, RCAN1, RCAN2, RD3, REEP3, REL, REPIN1, REPS1, REST, RET, REV1, RFC5, RFTN1, RFX6, RGMA, RGS17, RGS5, RGS7BP, RHOC, RICTOR, RIGI, RIMBP2, RIMS3, RIN2, RINT1, RIPK4, RLF, RNASE13, RNASEH1, RNF111, RNF126, RNF17, RNF213, RNF216, RNF31, RNF5, RNF8, RNPS1, ROBO1, ROBO4, ROS1, RPGRIP1, RPL13, RPL22, RPL23, RPL27A, RPL28, RPL31, RPL35A, RPL37, RPN1, RPS14, RPS25, RPS5, RPS6KA2, RPS6KB1, RPS9, RPTOR, RRAGD, RREB1, RSPH1, RSPH3, RSPO4, RTL10, RTN4RL1, RYR1, RYR2, RYR3, SACS, SALL2, SALL4, SAMD11, SAMD4A, SAMD4B, SAMD9L, SART1, SASH1, SCAMP1, SCAMP3, SCFD2, SCN11A, SCN2B, SCN3B, SCN5A, SCRN1, SCRT2, SCUBE1, SDC3, SDCBP2, SDK1, SDK2, SDR39U1, SEC14L1, SEC16A, SECISBP2L, SEL1L, SEMA3A, SEMA3C, SEMA4B, SEMA4D, SEMA4F, SEMA4G, SEMA5A, SEMA5B, SEMA6A, SENP2, SENP6, SEPTIN3, SEPTIN8, SEPTIN9, SERINC3, SERPINE1, SERPINE2, SERPINF1, SERPING1, SETD3, SETX, SEZ6L, SF3A3, SFMBT1, SFMBT2, SGK1, SGSM2, SH2B1, SH3BP2, SH3BP5, SH3PXD2A, SH3RF3, SHANK1, SHC3, SHISA6, SHISA7, SHISA9, SHPK, SHROOM3, SIK2, SIK3, SIPA1L2, SIRT2, SIRT3, SKA1, SKA3, SLAMF1, SLBP, SLC10A7, SLC12A7, SLC16A1, SLC16A3, SLC16A7, SLC17A6, SLC1A1, SLC1A7, SLC20A2, SLC22A2, SLC23A2, SLC24A2, SLC25A26, SLC25A27, SLC25A39, SLC25A44, SLC26A11, SLC27A4, SLC2A2, SLC35D1, SLC35G2, SLC38A1, SLC38A10, SLC39A14, SLC39A6, SLC41A3, SLC4A1, SLC4A11, SLC4A2, SLC4A3, SLC4A7, SLC4A8, SLC5A11, SLC5A12, SLC5A5, SLC6A11, SLC6A2, SLC6A4, SLC6A6, SLC71A1, SLC7A5, SLC7A7, SLC7A8, SLC8A1, SLC8A3, SLC9A9, SLCO1A2, SLCO1B1, SLCO1C1, SLIT1, SLIT3, SLK, SLMAP, SLTM, SMARCA5, SMARCAD1, SMARCAL1, SMCHD1, SMG1, SMG6, SMG7, SMU1, SMURF1, SMURF2, SNAP47, SNED1, SNF8, SNPH, SNRNP70, SNRPA1, SNRPC, SNRPD2, SNRPN, SNUPN, SNW1, SNX30, SORBS1, SORCS3, SOX9, SPAG1, SPAG16, SPAG17, SPATA13, SPATA2, SPATA20, SPEG, SPG21, SPG7, SPHKAP, SPOCK2, SPOCK3, SPP1, SPPL3, SPTB, SPTBN1, SPTY2D1, SRC, SRCIN1, SREBF2, SRGAP1, SRGAP2, SRRM5, SSH2, SSTR1, ST18, ST20-MTHFS, ST8SIA2, STAB2, STAM, STARD9, STAT3, STAT6, STC1, STK25, STK32B, STK36, STOML1, STX16, STX2, STX7, STXBP5L, STXBP6, SUCLG2, SUGP1, SULT4A1, SUMF2, SUMO3, SUN1, SUN2, SUV39H2, SV2A, SV2C, SVEP1, SVIL, SVOP, SWT1, SYBU, SYK, SYNE1, SYNGR2, SYNGR3, SYNJ2, SYNM, SYNPO, SYNRG, SYT10, SYT17, SYT3, SYT6, SYT9, TAC1, TACC1, TACC2, TACC3, TACR3, TADA1, TAF1C, TAF4B, TAF5L, TAGLN3, TANC1, TAPT1, TASOR, TASOR2, TATDN2, TBC1D13, TBC1D16, TBC1D30, TBC1D31, TBC1D7, TBC1D8, TBC1D9B, TBCC, TBX15, TBX21, TBX4, TBXAS1, TCF19, TCF25, TCFL5, TCP11L1, TDG, TDP1, TDRD5, TDRD7, TEAD1, TEAD3, TECTA, TENM3, TENM4, TENT5A, TENT5C, TET2, TEX15, TF, TFAP2B, TFCP2L1, TFRC, TG, TGFB1, TGFB2, TGFBR2, TGM3, TGOLN2, THBS1, THBS2, THOC7, THSD7A, TIAM1, TICAM1, TIMM17A, TJP1, TLK1, TLL1, TLN2, TM2D1, TM9SF3, TMEM131L, TMEM132A, TMEM183A, TMEM201, TMEM204, TMEM214, TMEM39A, TMEM59L, TMEM9B, TMPRSS6, TMPRSS9, TMX4, TNC, TNFAIP6, TNFRSF1A, TNK2, TNN, TNPO2, TNRC18, TNRC6A, TNRC6C, TNS2, TNS3, TOLLIP, TOMM40, TOMM70, TOP2A, TOP2B, TOP3B, TOPBP1, TOR1B, TOX, TOX3, TOX4, TP53BP1, TP53TG5, TPH1, TPO, TPR, TRAPPC8, TRERF1, TRHDE, TRIB2, TRIM2, TRIM3, TRIM33, TRIM36, TRIM39, TRIM39-RPP21, TRIM46, TRIM47, TRIM71, TRIOBP, TRIP4, TRMT9B, TRPC6, TRPM1, TRPM6, TRPV1, TRPV3, TRPV4, TRPV6, TSC22D4, TSHR, TSNAXIP1, TSPAN13, TSPAN14, TSPAN4, TSPYL1, TSPYL5, TSPYL6, TTBK1, TTC28, TTI1, TTN, TTYH3, TUB, TUBB3, TULP4, TXNL1, TXNL4B, TXNRD2, TYR, UBE2H, UBN1, UBN2, UBQLN4, UBR4, UBR5, UBTD2, UGGT2, UGT1A8, UIMC1, ULK4, UNC13A, UNC45B, UNC5CL, UQCR10, UQCRH, URGCP, USF2, USF3, USH2A, USP14, USP24, USP25, USP31, USP34, USP42, USP45, USP47, USP5, UTP4, VAMP1, VANGL1, VAPA, VASH1, VAV1, VCAN, VDAC3, VDR, VIPAS39, VIRMA, VKORC1, VPS26A, VPS26B, VPS35L, VPS50, VPS51, VRK2, VSIR, VTI1B, VWA3B, VWA7, WAPL, WASF2, WASF3, WDFY4, WDR19, WDR20, WDR33, WDR35, WDR7, WEE1, WFDC1, WIPF1, WIPI1, WIPI2, WLS, WNK1, WNK2, WNT7A, WNT9A, WSB1, WT1, WWC1, WWTR1, XKR4, XPC, XPO1, XPO5, XRCC3, XRCC5, XRRA1, XYLT2, YEATS2, YTHDC1, YY1AP1, ZACN, ZBBX, ZBED6, ZBTB10, ZBTB21, ZBTB24, ZBTB37, ZBTB38, ZBTB4, ZBTB40, ZC3H12C, ZC3H7A, ZC3H7B, ZCCHC14, ZCCHC2, ZDHHC17, ZDHHC4, ZFHX2, ZFHX4, ZFP36L2, ZFP57, ZFP64, ZFPM2, ZFR, ZKSCAN1, ZMAT3, ZMIZ2, ZMYM5, ZNF146, ZNF160, ZNF180, ZNF207, ZNF212, ZNF276, ZNF358, ZNF385B, ZNF444, ZNF496, ZNF512, ZNF516, ZNF517, ZNF532, ZNF536, ZNF541, ZNF606, ZNF611, ZNF618, ZNF638, ZNF687, ZNF750, ZNF770, ZNF774, ZNF777, ZNF804A, ZNF83, ZNF839, ZNRF3, ZPR1, ZSCAN21, ZWILCH, ZZEF1

Column: 41525_2025_495_MOESM2_ESM.xlsx-Supplemental_Data_3a-Unnamed_5
Genes (1236): A2M, AACS, ABCA1, ABCA5, ABCB5, ABCC8, ABCG1, ABHD2, ACADM, ACE, ACIN1, ACP6, ACSL3, ACVR1B, ADA, ADAM21, ADAM22, ADAM29, ADAMTS1, ADAMTS20, ADAMTS5, ADAMTS7, ADCYAP1, ADCYAP1R1, ADD1, ADGRF5, ADGRG1, ADGRG3, ADGRV1, ADIPOQ, ADNP2, ADRA1A, ADRB2, AFDN, AGBL4, AGER, AGRN, AGT, AGTR1, AJAP1, AKAP13, AKNA, AKT1, ALCAM, ALDH1A2, ALK, ALKBH1, ALOXE3, ALPK2, ALPK3, ALPL, AMIGO1, ANGPT2, ANK2, ANK3, ANKRD27, ANKRD33, ANPEP, ANTXR1, ANXA13, ANXA6, AP1G1, AP3D1, APOB, APOE, AQP3, ARHGEF10, ARHGEF28, ARHGEF7, ARID4A, ARL3, ARL4A, ARMC5, ARNT, ASB4, ASCL1, ASPA, ASPM, ASTN2, ATAT1, ATP11A, ATP2B2, ATP5IF1, ATP8A2, ATP8B1, ATRN, B4GALT1, B4GALT6, BACE2, BAG6, BAIAP2, BARX2, BCL2, BCL9, BCR, BDNF, BFSP1, BHLHE40, BIN1, BMERB1, BMP2, BMP5, BMP6, BMPR1A, BMPR2, BNIP2, BOC, BPNT2, BRCA2, BSCL2, BSG, BSPH1, BTBD3, BTC, C10orf105, C12orf57, C14orf119, C1GALT1, C1QA, C1QTNF5, C3, C9orf72, CADM1, CAMK2A, CAMK2B, CAMK4, CAMSAP1, CARD11, CARMIL1, CASP14, CASP3, CASP7, CASS4, CASZ1, CAT, CATSPER1, CATSPER3, CATSPER4, CAV1, CAV2, CBL, CBX2, CCDC169-SOHLH2, CCDC3, CCDC88C, CCHCR1, CCL2, CCM2, CCN4, CCNB1IP1, CCND1, CCR2, CCR4, CCR6, CD109, CD14, CD27, CD34, CD6, CD79B, CD86, CDCA3, CDH11, CDH23, CDH4, CDH5, CDHR5, CDIN1, CDK1, CDK5RAP2, CDK6, CDKN1A, CDKN1B, CDKN2B, CDON, CDS1, CDSN, CDYL, CECR2, CELA1, CELSR2, CEP120, CEP152, CEP57, CEP63, CERKL, CERS3, CES1, CETP, CFAP44, CFAP54, CFLAR, CFTR, CHD2, CHL1, CHRNB1, CHRNE, CIAO3, CIT, CLIC4, CLMN, CLN5, CLOCK, CLU, CMKLR1, CNOT1, CNOT3, CNOT4, CNP, CNR1, CNTF, CNTN2, CNTN4, CNTNAP1, CNTNAP2, COL12A1, COL15A1, COL18A1, COL19A1, COL27A1, COL2A1, COL4A1, COL4A2, COL5A2, COL6A1, COL7A1, COL8A1, COL9A3, CPLX2, CPNE6, CPS1, CPT1A, CR1, CR2, CRB2, CREB1, CREB3L1, CREBBP, CRIM1, CRP, CRTAM, CRX, CSF1R, CSF2, CSMD1, CSPG4, CTBP2, CTDP1, CTHRC1, CTLA4, CTSB, CUL3, CUX1, CUX2, CX3CR1, CXADR, CYFIP1, CYFIP2, CYP19A1, CYP24A1, CYP26B1, DAB2, DACT2, DACT3, DAGLA, DAGLB, DAPL1, DCANP1, DCDC2, DCHS1, DCLRE1C, DDR1, DDX20, DDX21, DDX39B, DDX5, DGKG, DHH, DHRS2, DHRS9, DIO2, DIP2A, DISC1, DISP3, DKKL1, DLG4, DLG5, DLX1, DLX3, DLX4, DMRT3, DMTN, DNAAF19, DNAI4, DNAJC13, DNMT1, DNMT3A, DNMT3L, DOCK1, DOCK10, DOCK2, DOCK5, DPY19L2, DPYSL2, DRAXIN, DRD1, DROSHA, DSC3, DSCAML1, DSG1, DSG2, DSG3, DSG4, DSP, DTNB, DUSP15, DUSP6, DYNC2H1, DYNLL1, DZIP1, EBF2, ECE2, ECM1, EDARADD, EDN1, EDNRA, EFCAB9, EFHD1, EFNB2, EGFR, EHF, EHMT2, EID1, EID2B, EIF2AK1, EIF2AK3, EIF2AK4, EIF2B1, EIF2B4, EIF2B5, EIF4E, EIF4ENIF1, EIF4G1, EIF6, ELK4, ELSPBP1, EML1, EMP2, ENPP1, EPAS1, EPDR1, EPHA10, EPHA2, EPHA3, EPHA5, EPHA8, EPHB3, ERAP1, ERBB4, ERCC1, ERCC2, ERCC6, ERVFRD-1, ESR1, ESS2, ETS1, ETS2, ETV1, ETV3L, ETV6, EVPL, EXPH5, EXT1, EXT2, EYA3, EYA4, F2, FA2H, FADS1, FAIM, FAIM2, FAM187A, FAM20A, FANCA, FARP1, FARP2, FAT1, FAT4, FBLN1, FBXO45, FBXW7, FCRL3, FER, FEZ1, FEZ2, FFAR4, FGA, FGB, FGF4, FGF6, FGL2, FHOD3, FIG4, FKBP8, FLNB, FLNC, FLRT1, FLRT2, FLT1, FLT3, FLVCR1, FMN2, FNDC5, FOSL2, FOXC1, FOXD1, FOXE1, FOXF1, FOXF2, FOXK1, FOXM1, FOXN2, FOXN4, FRK, FRY, FRZB, FSHB, FSIP2, FSTL3, FSTL4, FUT9, FYN, FZD10, FZD4, FZR1, GABRB1, GABRB2, GABRB3, GATA5, GBP1, GCM1, GCNT2, GDF3, GDF5, GDF7, GDNF, GFRA1, GFRA2, GHR, GJB5, GLDN, GLO1, GNAO1, GNB3, GOLGA4, GPAT4, GPC1, GPER1, GPLD1, GPM6A, GPR137B, GPR157, GPR171, GPR37L1, GPR55, GPR68, GPRIN3, GREM1, GRHL1, GRIN2A, GRIN3A, GRIP1, GRXCR1, GSDME, GSTM3, GSTP1, GTPBP4, H1-7, H1-8, HAP1, HDAC4, HDAC7, HDAC9, HECTD1, HEG1, HES2, HGF, HIF1A, HINFP, HIP1, HIVEP3, HLA-DOA, HLA-DRA, HLA-DRB1, HLA-G, HLX, HMGA2, HMGB1, HMGCR, HNF4A, HNF4G, HNRNPAB, HOXB13, HOXD1, HPS6, HS6ST1, HSD17B3, HSD17B4, HTR2A, HYDIN, IAPP, IARS1, IBSP, ICAM1, ID3, IDI2, IFI16, IFNB1, IFT74, IGF1, IGF2, IKZF1, IKZF3, IL11, IL12B, IL12RB1, IL15RA, IL1B, IL2, IL23R, IL25, IL27, IL36R, IL40, IL6ST, IL7R, IMMP2L, INPP5D, INS-IGF2, INSYN2A, IPCEF1, IQCF1, IQGAP1, IQSEC1, IREB2, IRF2BP2, IRF4, IRF6, IRF7, IRF8, IST1, ITGA1, ITGA2, ITGA6, ITGA8, ITGB1BP1, ITGB2, ITGB3, ITGB5, ITGB6, ITK, ITPKB, JAG1, JDP2, JHY, KALRN, KANK1, KAZN, KCNAB1, KCNJ13, KCNQ1, KCTD11, KDF1, KDM4C, KIAA0319, KIDINS220, KIF18A, KIRREL3, KIT, KLF6, KLF7, KLK12, KMT2C, KRT10, KRT14, KRT2, KRT23, KRT24, KRT27, KRT28, KRT37, KRT39, KRT4, KRT40, KRT6A, KRT71, KRT72, KRT74, KRT77, KRT84, KRT86, KRTAP1-1, KRTAP10-10, KRTAP12-2, KRTAP15-1, KRTAP27-1, KRTAP29-1, KRTDAP, L3MBTL1, LAMA1, LAMA2, LAMA5, LAMB4, LAMC1, LAMC2, LAMC3, LBH, LDLR, LEPR, LEPROT, LGALS3, LGALS9, LGI4, LGR4, LGR5, LGR6, LHX9, LIG4, LILRB1, LIMS1, LIPM, LMNA, LMO2, LMO4, LMX1A, LMX1B, LOX, LPAR1, LPL, LRG1, LRMDA, LRP1, LRP2, LRP5, LRP8, LRRC34, LRRK2, LRRTM2, LRTM2, LSR, LST1, LTA, LTBP4, LTBR, LY9, MACF1, MACROD2, MAEL, MAF, MALT1, MAML1, MAP1A, MAP3K20, MAP4, MAP4K4, MAPK1, MAPK12, MAPK14, MAPT, MARVELD2, MBOAT2, MBOAT7, MCL1, MDGA1, MDGA2, MECOM, MEGF10, MEIS1, MELTF, METRN, MFRP, MGMT, MGST1, MICALL2, MINK1, MKX, MLH1, MLLT3, MMD2, MME, MMP14, MMP2, MMP8, MORC1, MR1, MRC2, MS4A1, MSH4, MSR1, MTR, MTSS1, MTURN, MYD88, MYF6, MYH11, MYH3, MYH6, MYH9, MYL2, MYO16, MYO18B, MYO7A, MYO7B, MYO9A, MYOCD, MYOM2, MYPN, MYRF, MYT1, MYT1L, NASP, NAV2, NCAM2, NCAPH2, NCMAP, NCOA4, NDEL1, NEB, NECTIN2, NEDD4L, NEDD9, NEURL1, NEUROD6, NEXN, NF2, NFAM1, NFATC1, NFATC4, NFIL3, NFKBIA, NGEF, NGF, NIF3L1, NIPA2, NIPBL, NKAPL, NKX2-5, NLGN1, NLN, NLRP3, NME8, NOBOX, NOC3L, NOLC1, NOS1, NOTCH1, NOTCH4, NPAP1, NPDC1, NPHS1, NPPA, NR1D1, NR1H4, NR1I2, NR1I3, NRAP, NRG1, NRN1L, NRP1, NRXN1, NTM, NTN1, NTN4, NTNG1, NTNG2, NUDT7, NUP133, NYAP2, OBSCN, OBSL1, OLFM4, OLIG2, ONECUT2, OPA1, OPALIN, OPCML, OPRM1, OSGIN1, OSR1, OSTN, OVOL1, P2RY12, PACRG, PACSIN1, PALLD, PAPOLB, PARD3, PARD6B, PARVB, PAX8, PAXIP1, PCARE, PCDH12, PCK1, PCSK4, PCSK6, PDGFRB, PDILT, PDLIM5, PDPN, PEAK1, PGR, PHACTR1, PHGDH, PHLDB2, PHOX2B, PI16, PI3, PIEZO1, PIK3R1, PIM1, PIP4K2A, PIWIL1, PKNOX1, PKP1, PKP2, PKP3, PLA2G2A, PLA2G2D, PLA2G3, PLAG1, PLCB1, PLCG1, PLEK, PLEKHM3, PLXNA2, PLXNA4, PLXNB2, PLXND1, PML, PNP, PNPLA3, POFUT2, POLR1B, POLR1G, POPDC1, POR, POSTN, POU3F2, POU4F1, POU5F1, POU6F2, PPARA, PPARG, PPARGC1A, PPL, PPP1R9A, PPT1, PRAME, PRAMEF12, PRDM12, PRDM16, PREX2, PRKACG, PRKCA, PRKCB, PRKCI, PRKCQ, PRKG1, PROM1, PROX1, PRPF19, PRPS1L1, PRRC2A, PRRC2B, PRRC2C, PRTG, PRTN3, PRX, PSAPL1, PSEN1, PSMB11, PSMB4, PSMB7, PSMB8, PSMB9, PSMC5, PSMD6, PSMF1, PTCH1, PTCHD3, PTER, PTGR3, PTK2, PTK7, PTPRA, PTPRC, PTPRD, PTPRQ, PYGO1, R3HCC1L, RAB13, RAB21, RAB35, RABL3, RAI14, RAP1GAP, RAPGEF1, RAPGEF3, RARA, RARG, RARRES2, RASGRP4, RBFOX1, RBL2, RBM11, RC3H2, RCAN1, RCN1, RD3L, RERE, REST, RET, RGS2, RHBDD1, RHCG, RHOBTB3, RIMS1, RIMS2, RIN2, RNASEL, RNF5, RNF6, RNF8, ROBO1, ROBO4, RORA, ROS1, RP1, RPGRIP1, RPGRIP1L, RPL22, RPL35A, RPS14, RPS6KA2, RREB1, RSPH1, RTN4RL1, RXRG, RYR1, S1PR3, SALL1, SART1, SBNO2, SCIN, SCUBE1, SCYL3, SDCCAG8, SDK2, SEMA3A, SEMA3C, SEMA3D, SEMA3G, SEMA4B, SEMA4D, SEMA4F, SEMA5A, SEMA5B, SEMA6A, SEMA6C, SEMA7A, SEMG2, SENP2, SEPTIN12, SERPINE1, SERPINE2, SERPINF1, SERPINF2, SERPINH1, SETD3, SETX, SFMBT1, SFRP2, SFRP4, SGK1, SH2B3, SH3PXD2A, SH3RF1, SH3TC2, SHANK1, SHC3, SHH, SHPK, SHROOM3, SIM1, SIM2, SIRT2, SLAMF1, SLC1A1, SLC22A14, SLC22A16, SLC26A3, SLC26A6, SLC39A14, SLC4A1, SLC4A11, SLC4A5, SLC4A7, SLC6A4, SLC6A6, SLC71A1, SLC8A1, SLC8A3, SLC9A4, SLC9C1, SLCO4C1, SLFN14, SLFN5, SLIT1, SLIT3, SMAD7, SMURF1, SNPH, SNW1, SOD2, SOHLH2, SORBS2, SOX2, SOX6, SOX8, SOX9, SPAG16, SPATA16, SPATA2, SPATA20, SPATA31E1, SPATA46, SPEF2, SPEG, SPG11, SPINT1, SPMAP2, SPOCD1, SPOCK2, SPP1, SPRED1, SPTA1, SPTB, SPTBN4, SPTBN5, SRC, SREBF1, SRGAP2, SRRM4, SS18L2, ST3GAL1, ST7L, STAC3, STAT3, STEAP4, STRA6, SUFU, SULF1, SUN1, SUN5, SUV39H2, SYK, SYNE1, SYNGAP1, SYNJ1, SYNPO2L, SYT1, SYT17, SYT3, SZT2, TAF4B, TAF8, TANC1, TASOR, TBC1D7, TBX1, TBX10, TBX15, TBX21, TBX4, TCF12, TCFL5, TCHH, TCIRG1, TCOF1, TCP11, TDRD5, TEAD3, TENM3, TENM4, TERT, TESMIN, TESPA1, TET2, TEX15, TF, TFAP2B, TFCP2L1, TGFB1, TGFB2, TGFBR2, TGM2, THBS1, THOC5, THSD7A, TIAM1, TIAM2, TIFAB, TIRAP, TJP1, TLL1, TLR2, TLR3, TMEM119, TMEM120B, TMEM131L, TMEM176B, TMEM204, TMEM231, TMEM79, TMEM91, TNC, TNFRSF11A, TNFRSF1A, TNFRSF1B, TNFSF12, TNIK, TNK2, TNN, TNR, TNRC6A, TNRC6B, TOLLIP, TOP2A, TOX4, TPM1, TPM4, TRAK1, TRIB2, TRIM10, TRIM15, TRIM46, TRIM6, TRIO, TRIOBP, TRIP4, TRPC4, TRPC6, TRPM2, TRPV1, TRPV2, TRPV4, TSC1, TSNAXIP1, TSPAN2, TSPO, TSSK2, TTBK1, TTN, TULP3, TXNDC8, TYMP, UBA6, UBASH3B, UHMK1, UNC13A, UNC45B, USF3, USH1C, USH2A, USP21, USP42, VAPA, VCAM1, VCAN, VDR, VEGFA, VIPAS39, VLDLR, VNN1, VSIR, VTN, VXN, WASF2, WASF3, WDPCP, WDR19, WDR38, WEE1, WHRN, WIPF3, WIPI1, WNK1, WNT11, WNT16, WNT2, WNT2B, WNT6, WNT7A, WNT7B, WNT9A, WT1, WWOX, WWTR1, XDH, YTHDC1, YY1AP1, ZBED6, ZBTB24, ZBTB46, ZBTB7C, ZDHHC17, ZDHHC21, ZDHHC7, ZEB2, ZFHX2, ZFP36L2, ZFPM2, ZHX1, ZHX3, ZMIZ1, ZNF16, ZNF276, ZNF335, ZNF516, ZNF536, ZNF683, ZNF750, ZP3, ZPR1, ZSCAN21
